Paper: PMC12721125 (part 73 of 164)
Source: Rummagene, which extracts columns of genes from supplementary tables. Genes are given as human symbols even where the study used another organism, and not in the table's order.

Column: peerj-13-20467-s006.xlsx-c5_go_v2023_2_Hs_symbols-Unnamed_199
Genes (840): RAB3C, NDUFA8, PFN2, WASHC2C, TRPV2, TBC1D10A, FGF10, KCNE1, DENND1B, CARNMT1, CCR2, FCN2, ALPL, GCNT2, KCNK1, MEFV, RRP36, DAPK3, CIRBP, LY96, NME3, CFI, CLEC9A, CRACD, PTPRN, FOXD3, CCDC125, UBE2NL, SIRT5, CD226, CYP11B2, DMRTB1, OOSP2, PF4, EGR3, RHBDD1, GRK6, BCL2, CTAGE6, PRKACA, CD74, FOXA2, PNPLA8, IQGAP2, HRAS, RELA, TWF1, CD177, TGFB2, COLEC11, IER3, HEXIM1, GAMT, MAVS, CLDN7, SCUBE3, CAMSAP2, TP53INP2, DNM3, CSNK1A1, NOCT, EFEMP2, COL15A1, TYRO3, ERCC6L, KCNE3, SGK3, CRB1, SCT, GPX1, TIMELESS, CDH1, IL10, OPA1, CCNE1, CLEC12A, CTC1, PLA2G4C, RAG2, GSPT1, CTR9, KDM4D, KPNA4, CD81, TGFBR2, WNT4, TINAGL1, GPR21, RAB3D, THY1, SYT11, LSM6, MAGED1, RBM24, CCL23, CNTN2, TNFSF11, PLA2G15, ITFG2, FBXL17, RASGRF1, GNG3, LEF1, RAD50, ITGB1, MIS18BP1, PPM1A, IP6K2, HSPD1, BMP5, HSP90AB1, KLK7, FOXK1, MAGEE1, TFDP1, POLR3K, MLST8, CUX2, KEL, DYNC2H1, CXCR5, CLN6, IRF4, EIF2B1, KASH5, ING5, KIF5A, EAF2, CDK6, HMGB1, HLA-DQA2, OXSR1, GDI2, CUL7, HNF4A, DNAH2, SGTB, IAPP, CTSV, UBE2N, CATIP, MECP2, ESYT2, CALCA, CCL4, CD9, FASTKD1, USP33, SPTY2D1, DNAI4, EGLN1, CARD8, OSBPL7, MYRIP, PIK3R4, DUSP22, TRIM68, SYNGAP1, FHL1, FOXJ2, SNRNP200, INS, TRPM7, PLA2G2D, CXCL2, NAGS, ELANE, CLCF1, CD3G, PLCG2, PPP3CB, UXS1, BET1L, TRAPPC2B, TPSG1, RUVBL2, CXCL10, TGFB1, CUL4A, NHP2, EPS8, ST3GAL2, FOLR1, CAPN10, FAM20B, CDK10, OR3A1, GHR, SLC6A12, NUAK2, SEMA4A, FAF2, IHH, MS4A1, YTHDF2, HOATZ, SPACA3, PTGIS, UBR4, RPL10L, CNMD, GJE1, PCNA, HTATSF1, CAVIN4, TJP3, SLC5A3, DISC1, TYRP1, ZNF536, RGS2, CFAP95, NIF3L1, HADHA, CUL3, PIK3R2, CMA1, TCF7L2, RPS19, DNAAF4, CYP2R1, NPNT, NTRK2, LIAS, SCAMP3, METTL5, C9orf72, SMPD4, FBXO43, PIK3C2A, PCDHB11, MAPK3, PIDD1, PDGFRB, CDX4, GPR18, TNF, ZFAND1, GNB5, NSFL1C, USP13, NFATC2, PLRG1, ZCCHC8, SFXN2, EGFR, CCR5, MGARP, DSG2, UCN3, PIK3CA, NLRC3, PPP3CC, RYR2, PIBF1, SLC22A5, SH3BP5, ITGA11, GLYCTK, RPS6KA2, MYC, CBLIF, CYTH2, GLUD1, DNTTIP1, EIF2AK3, RHOA, PGAP3, MTX2, RPS6KB1, FUS, INTS14, NDUFB4, SYT10, PRKAR2B, CCDC42, PFKM, SLC12A1, TOMM70, DDX10, NPTX2, ENG, SYNGR3, ERCC2, NME8, IL6, DEAF1, FGFR2, RASSF5, STK39, PDPK1, TNNI3, DLL4, HMGA1, HTRA2, P2RY10, F2, CDC42, P2RY1, PTPN6, IL33, PRKCE, DCD, KIF2B, SH3BP1, CASC3, IGF2R, ITPKB, IRGM, XRCC4, LEP, NSL1, RSPH9, EREG, CIITA, SFRP4, ISCA1, EXOSC1, HAND2, KCNJ5, RPL11, TASP1, ELP3, RETN, SRC, TARBP1, IL12B, PANO1, PROX1, FGF5, CASP6, PENK, SYT1, ENPP3, IFT57, GBX2, CX3CR1, PTX3, PLEKHA5, NOM1, LAG3, KRIT1, GDPGP1, IRF6, TNFAIP3, EPS8L2, SMAD3, LCN1, GPER1, TXN, HIRA, NCMAP, MAPK12, ICOS, SPOCK1, RABGEF1, CACNA1G, DDIT3, PRMT6, SPHK1, H3-4, DYRK2, TLR4, SHLD2, TSSK2, GNB1, DAB2, CD200, PABPC1, CIBAR1, HLA-DRB4, PTH, CBL, KCNJ15, SPN, MET, RBM10, SOCS5, UBE2B, BRCA1, SYT9, FBXO2, ICOSLG, FHDC1, RAD18, IFT140, MYD88, NIBAN2, DCAF7, PLN, COL9A3, SLC9A3, DGKB, KAT2A, OAS1, MASTL, NLRP6, ITM2B, SIX1, NABP2, KCTD19, SH3PXD2B, KLRC4-KLRK1, RNF157, CARD18, STRAP, CUL9, SPEF2, TFPI, OGT, USO1, CAMKK2, RPTOR, TXK, CTLA4, LRRC38, IFI6, XCL1, ITGA4, SP100, IFNL1, SLC15A5, BRAF, EDN1, RBMS1, MYH8, EIF2B4, DHX58, FEZ1, IRS2, LRRTM3, BMP4, GABRA3, FBN1, FRRS1L, GRIK4, HNRNPD, RHOU, SPI1, FOXO6, TMEM175, MFN2, CCDC40, EPHA4, NHLRC2, MAD2L2, PRDM1, PPIH, IL27, HSPA1B, HPX, LAMB3, SLC51B, CSNK2B, CDK5RAP1, RAD51C, CFAP69, EZHIP, PEX12, HDAC3, SYTL1, PRTFDC1, RCVRN, IL1RAPL1, PDGFC, C20orf173, DOCK1, GATA2, NPPA, IGF2BP2, OR2T10, DUSP7, SMARCE1, ZC3H12A, MSTN, TXNIP, CEMIP, MFSD2A, TRAK1, P4HB, ZFHX3, CPM, RIN2, ROR1, VPS4A, OTUD5, HSF1, CYP4F8, HECW1, MED1, LGALS9B, PYHIN1, CROCC, MAP2K7, TRMT9B, TTC21A, PTGS2, DMAP1, IFNK, MEF2A, PPP2R3C, TBC1D17, FGF18, SLC2A1, OR2L3, VAMP7, CDC37, LPO, SLC3A2, CD4, PARP3, TRPM2, GADD45A, ETV1, CRK, MAPK14, SLC16A3, NOSTRIN, FKBP10, TBX21, WNK2, CLDN5, SERP2, FYN, NF2, CDC16, NOP53, SORT1, BCL2L2, NEB, PPCDC, PHPT1, KATNB1, SFRP2, KIF9, B3GNT3, NPAS4, DNMT3L, MAPK1, CCL19, MMP14, RAB27B, TREX2, OSM, SMS, DLG4, SMC2, TPR, HSPA2, CPNE9, FFAR2, TSPOAP1, GRM4, FOXF1, CD36, DIS3L2, GREM1, WASF2, CDC20, CYP1B1, HAX1, DIRAS2, STMN2, CLSTN2, DDX54, ST6GAL1, EMD, SDHA, NCBP2, JAG1, FADS2, HS2ST1, PAX8, ELOVL1, DDX11, DLX1, CFAP58, RAB3GAP2, CREM, TNS2, CDK16, FBXO7, PIK3R1, HLA-DOB, CNNM4, DDOST, CEP126, HIF1A, TMF1, GABBR1, TESC, KCNA5, KCNK7, EXOC4, ATAD3C, ARV1, TMEM38B, PRKCB, OPRK1, GULP1, FGG, PCK1, RPS6, ENDOU, DPM2, OPN1MW2, GPR35, RNF112, ENTPD8, TAF1, SYCE1L, CES1, GPI, TAF9, C3, ST8SIA2, GHRH, S1PR1, SDR9C7, TNFSF8, NDEL1, TMEM39A, PHLDB2, JUP, SERPINB4, VSNL1, CRHR1, TRIP13, DNAJC1, NUMA1, PLPP2, GPR68, CHP1, VASH1, EEA1, CEACAM1, GAB1, DSG1, PDE4B, LYVE1, CTNNB1, UGT3A1, FLOT1, USP36, CTAGE4, RUFY3, GAB3, CMTM7, TNFRSF10B, CDK5RAP2, PLXND1, LDLR, NOS3, CYP4F12, SH2B3, LRRC4C, PTPRB, CPS1, RORB, IL15RA, CHRNA3, SLC12A2, BLTP1, MBD3, SLC9A9, WBP2, SLC2A4, CDK12, ITGB5, FCER1G, PIK3R5, NEK7, CFAP45, CATSPERB, CEP70, HAP1, POLL, OR4D1, RAP1GDS1, SMC4, CIAO3, CDK1, CTPS2, FPR2, CD86, RPS15, DTX3L, GJA1, CASR, FRMPD2, TAF11L8, THPO, CDC42BPG, VSIR, CXCR2, RINT1, HIPK2, NEK11, CALM1, WNK1, GJA5, RNF31, DDN, SPG11, LYN, MAS1, EGR2, PRDM9, SRCIN1, LORICRIN, REC8, EXT1, MALT1, DEFA1, SLC24A1, MTMR4, OR14J1, ST8SIA5, GRID1, FLG, MT-ND1, FAM111A, KCNN2, THBD, VPS13C, RAD52, PLXNC1, KAT5, CAPN14, EFNA3, SMO, FKBP1C, WNT5A, CSPG5, SCN5A, NOG, SLC5A12, KIT, SEMA5B, STK38, HOOK1, RBMY1E, CARD11, HLA-DQB1, PRKCH, FGA, PTK2B, INSM1, SLC44A4, CAMK2N1, SMURF1, HFE, DLG1, SMARCA4, CIAPIN1, PPP3CA, RBFOX1, GBA1, MEGF10, MAP1B, TTLL8, STAC2, KPNA1, TRPM4, GIT1, GRK1, NUCKS1, H1-3, ROCK2, ATP7B, TYMS, NPL, DNAJB6, DDX28, EMP2, CTSZ, CREB1, CEP97, LPIN1, TDRD7, ITGB4, EID3, RAB8B, SERPINE1, CPNE1, DPP7, CKS2, TPM3, BAK1, PTEN, RAB22A, HSD17B12, EOMES, FZD6, SLC11A2, GABARAPL2, TGFB3, PDCD10, NCK2, PADI2, UQCC2, TERF1, LAX1, SERPINA10, PLSCR4, PPARD, HSPA1A, ERP29, TBC1D21, SNRNP70, TGIF1, PDXP, RAB40C, JPH3, SEMA4D, SNCB, CNR1, MYH14, GJC1, LRRC27, HOMER2, TGM3, DUOX2, WNT7A, MED17, NME6, TAF4, UBR2, IDE, MAP4K2, KDM3A, PHF23, WEE2, KPNA6, CAV1, GLRA3, MIF, COTL1, MICU3, PTCH1

Column: peerj-13-20467-s006.xlsx-c5_go_v2023_2_Hs_symbols-Unnamed_200
Genes (842): OSBP2, FOXH1, PPP3CB, CD96, EZR, NOC3L, SCN10A, DNAJB13, PLXND1, CFP, DZIP1, HPN, GIT1, SETMAR, FCER2, UBE3A, DBN1, INPP4A, SLC4A1, GRB2, SLIT2, YAP1, SYCE2, EPG5, RAC2, GPS2, TYMS, LGALS9C, DPM3, ERRFI1, HOXA13, MBNL1, SEMA4F, NUP153, ISCA2, KDM4C, MYH3, CFAP69, DYNLL1, CEACAM19, CRIPT, RAB12, CAPN15, PTK2, CD109, TERT, NRP1, XRCC5, TNFRSF11A, FGB, GLI1, UNC13A, DEAF1, TIMP1, SRC, BGLAP, CLINT1, EIF2B2, DNAJC1, GDNF, SELENOT, METTL3, PEX2, GRHL2, HDAC6, TDG, CIBAR1, EFNA4, ECM1, IFNLR1, RAB7A, RAB27A, VAMP2, WNT10B, STAC3, KIF2C, DNTTIP2, GHRHR, OAS2, HLA-DPA1, DMC1, MCU, IGF2BP3, FLNA, DTYMK, MAP1S, CD40, CNR2, STC1, PIK3R2, HDAC2, MAPK8IP2, ISG15, HLA-DQB2, RAD51, ATAD5, GPR22, EPHA7, PRMT7, CCNE2, MGLL, RRP7A, RBM11, TBC1D2, SNX6, UHRF1, RHOQ, SOCS6, ST13, GHRH, NUDT19, SH3BP5L, MVB12A, BICD2, YES1, OR4D10, NCBP2L, ZBED6, MYL1, PHB2, CLN8, GRM5, CYP24A1, CHRD, PDGFD, THOC1, RAB43, SPI1, LAMP1, PC, CDIP1, RECQL, HNF1B, OR2T11, DCAF8, GDF7, HOMER3, CCL2, CBL, HLA-DQB1, PAK2, FGF6, PICK1, CHRNA7, USP5, CRK, GAB4, DUOXA1, PIK3C2A, METTL6, SPNS2, KIF5B, PIM2, IL31RA, CANX, ARB2A, EPHA1, POT1, SMURF1, CXCL8, TFDP3, TRIM8, NPPC, TLR9, PRKRIP1, KCNQ1, CLDN19, PAXIP1, TNFSF12, SERPINB9, LRP4, PKD1, RP1, TNFSF11, AVP, TSC1, IRF7, GAP43, PIH1D1, SHLD3, IPO5, NEFL, CCL24, CSRP3, SLC6A13, TFB1M, MACIR, CALM2, TPM4, MBOAT7, FBLN1, RPA2, CCL21, RFTN1, KCNE4, EREG, ZNF16, NDOR1, ROCK1, SLC16A1, TYK2, MEF2B, PIK3CA, FOXD1, CEP72, PIK3R6, IL33, CALR, LEF1, GSPT2, SNN, TIFAB, CARD9, KANK1, TPX2, CRHR2, CCR7, IDO1, CDC14B, VASH2, CENPE, PABIR1, P2RY6, IL6ST, LYRM4, NFKBIA, EPHA2, CATSPERD, LRRC7, TXNIP, DNAH3, PTPN22, TTLL9, JAK3, ERI1, DMAC2L, HSPA1B, BNIP3, FNTB, ITM2C, SIRT2, PCSK1, SGPP1, TMEM38B, KCNJ16, FOXJ3, EFNA5, RELCH, FCN3, CDK5, CYP1A1, CLASP1, PLA2G4A, DIO2, LGALS1, ST8SIA6, IFNA1, INTS2, SLC12A2, SYT12, TMEM41B, MYOD1, LGMN, SYNGR1, SPOUT1, KDM1B, EGR3, TTK, SPOCK2, ERC2, NHLRC3, SOX9, CARD14, LEP, GADD45B, CACNA1H, DDX11, NOL3, SEMA4D, FXR1, ENDOV, SMURF2, HMGA1, TACR2, NPM1, ZIC1, PTPRO, TMEM98, CDC42BPA, NACC2, EP400, ELP4, HCRT, RAD51D, WNT5A, DEFA1B, OR2L5, PIBF1, RAB13, SPHK1, POM121, ATP8A1, SGCD, NCSTN, PDE4D, CST3, ISL1, SPAG5, EIF2B5, CNMD, HRG, HSD17B4, CLSTN3, THY1, KATNB1, TDRKH, OCLN, TYSND1, PRSS2, TRIM29, TNFAIP6, PYGB, GPM6A, SYT11, HDLBP, SOX13, IGSF11, RPL11, NHERF1, CTSD, DERL1, MAK, EEF2K, TYW3, CRTAM, ZCRB1, VAMP8, RRAGA, OPN1MW3, SLC44A5, CARNS1, AMACR, PEG10, GRK7, SEMA5A, CDK13, THBD, GRID2, IL12A, ST6GAL1, UBE2O, RUNX2, CD86, LYN, BLTP3B, HCN1, CDK14, SMPD1, MICOS10, CD80, MED1, SRF, KIT, UGT3A2, NOP56, PPARGC1A, TTC21B, OTULIN, LGALS3, ARK2C, EXT2, FADD, GNG2, TAF10, CTNS, CLIC4, ROR2, EIF2AK4, TRPM4, ICOSLG, MAP3K1, ASAH1, SH3RF1, DSG2, PRDX2, SUMO1, OR14K1, HSPA8, DVL1, CCDC42, PSAT1, SNW1, H3C1, CDC20, CARD8, SLC12A5, FGF1, SYT10, RAB41, INHBA, IFNL1, CUL3, GM2A, CAMSAP3, LPIN2, HECW2, POLM, CDK5RAP3, CD2AP, SHKBP1, DLL1, EPS8L3, CCDC88A, S100A12, CD1D, FGF10, SLC9C1, RIN3, CPN1, FOXP1, HMGA2, TPTE, RAD21, WNT5B, RUNX1, PTGS2, DYRK3, MAG, GRIK5, EVPL, ZP3, TRAPPC2L, RMI1, TBC1D22A, WASF3, SYNGR4, SERPINA5, LIPC, PRKN, VPS4B, MICA, GPR143, EVX1, FFAR3, GABRA4, RNASE10, CITED1, TBC1D10A, JPH4, BAX, HCK, TOLLIP, ITGA3, NME4, RTP1, RAB3D, CST7, CD3D, MEN1, EML1, ERN1, SNAP25, FSCN1, COMMD1, DAB2, RAB11FIP1, CTCF, KRAS, KEAP1, KLF7, MLXIPL, GPHN, FAM53A, SAA1, SLC40A1, CCR6, NCALD, MASP1, DLX2, PRKCD, OGFOD1, KLF4, GCH1, PTPN13, OR3A2, YY1, RRAS, INSR, C3AR1, JAK2, DDX21, PTPRC, IL12RB1, YTHDF3, TMTC3, MACROH2A1, SDHAF2, CCL5, GABRA1, NARS1, RPS15A, UBE2V1, PF4V1, TAFAZZIN, CTSB, ENTPD7, CASP10, TRAK2, SNRPA1, PRIM2, CUL4B, CASP7, CD24, SRR, COA8, TAF11L9, FKBP1B, HPS4, NIFK, DMRTC2, PPARA, COA3, CETP, KCNJ6, NPS, MCM3AP, CEP192, FHL2, FBXL18, CIDEA, CAB39, PDCD5, RAPGEF4, DMTN, TRIR, NDUFB5, MPL, CASS4, FGF2, GPR183, NKX2-1, PTPRS, MT-ND2, CD59, GLI3, VPS41, RIPK2, PRDM16, UNC13D, CYP4F2, DNAJA3, MMP9, TERF2, PACS1, VPS13D, MAP4K3, CFDP1, CLEC3B, SMARCB1, TH, STK38, SLC5A4, DAGLB, CTSG, NSMCE2, SELENOM, ST8SIA3, PGAP4, NTSR1, IGF2BP1, B3GNT4, DLC1, CPM, STAP1, SLC12A6, VSNL1, EGR1, SH3BP4, GNL3L, SORBS2, TBC1D20, DPP8, REM1, UBASH3A, PF4, KLRB1, IFT74, STUB1, TGFB3, MTMR6, NCKAP1L, GLRB, PIDD1, P2RY8, POLRMT, DOCK10, CDC73, NUDT1, SEMA6A, CPNE5, SCAP, PAGR1, DUSP3, FOXD4, MAPK3, FGF8, RAB2B, SLC5A6, CAPN2, IP6K3, CRABP2, MON1A, GLUD2, PDCD6, LRRC52, PIM1, OPHN1, CNOT1, VPS35, FGFR3, KCNK9, PRKACA, GPLD1, ID3, PNPLA3, HOOK2, CX3CL1, DKK1, ROR1, RFX2, CAV1, CDC20B, CCDC51, WNK3, TICAM1, BCLAF3, LAMC2, G6PD, NMUR1, SMC4, KREMEN1, NALCN, CYP17A1, RPUSD3, EDN2, NEK2, SHC4, KIRREL1, LANCL2, CAV3, CCDC57, SFXN3, FOXK2, GPER1, FAM20C, DDRGK1, DNAJA1, BRCA2, CLMN, CDC42EP1, CNR1, GATA3, SRCAP, TNNI3, DECR1, POLB, MRE11, RARA, NLRC5, MTOR, TNNI3K, PCK1, CDKL3, CUL1, DOCK1, MED18, FBN2, CBS, PTGS1, SHH, GAPDH, CYP51A1, CXCL3, SLC16A4, SESN2, BMP7, RBP4, PCDHB12, PPP3R1, TWF2, DHX33, RBMY1F, TRPV3, MUSK, NUMA1, CLEC14A, WNT1, MYH9, HS3ST1, HSF2BP, QNG1, PLPP3, MED20, PIKFYVE, CAMK2N2, SNAP91, KLRK1, PCGF2, ZDHHC12, GAS6, IGF1, TFPI2, ST3GAL3, MFSD2B, VHL, DLG2, SAXO1, HMOX1, CDYL, BRSK2, IRS2, FASTKD2, KCNA6, JAG1, PPCS, FZD7, NDRG1, JMJD6, COL18A1, STMN3, RASGRF2, S100A10, OPRL1, DOCK5, KPNB1, KATNBL1, TSSK4, MYOCD, UCP2, KCNK2, RIMS1, DNAAF5, CFAP65, TJP1, MEF2C, GNB3, HTATIP2, HTT, MACF1, PPIL1, CXCL11, TGIF2, MATN3, IFT172, PARK7, SLC22A8, URI1, ELOVL2, DNAJC5, NOTCH1, RACK1, FHIT, CLDN8, ITGB1, TNFSF9, TPR, NDUFA9, CFAP70, FBXO22, CIBAR2, KAT2B, VDAC1, TBC1D10B, HDAC4, LRRK2, PEX10, CYLD, SIRT6, PLA2G6, CTSS, PHOX2B, IKZF3, DUSP1, OOEP, ITGA5, GSDMD, GPR37, FUT7, PPP1R9B, HSP90B1, HLA-DRB5, RBM46, MAP3K20, ELFN1, NPPB, ERBB2, KCNE2, RBX1, XIAP, SEC13, MFRP, FHIP1B, IL34, RPTOR, SLC45A2, IK, IL18, HTR3A, PTPN11, CPT1A, FMOD, CTAGE8, DDX31, ERCC1, CYP4V2, EXOSC10, ITGB5, HHLA2, PTH1R, DGKD, TMCC1, CRIP1, H1-4, CDK2, HK1, KAT5, MAPK14, BCO1, FLOT2, STK38L, SFRP1, FOSL1, CYP2W1, CTAGE6, RGS4, NIBAN2, ID2, CETN1, PPBP, CDC42EP2, PTK7, CTTN

Column: peerj-13-20467-s006.xlsx-c5_go_v2023_2_Hs_symbols-Unnamed_201
Genes (827): MDK, CD244, DUOXA2, CCT8L2, CDK5R1, STK4, FGF6, PRKDC, CLEC4C, MAP2, SEMA7A, IRF8, NDN, GDI1, PXDN, TRIOBP, RAC2, MEF2A, MALT1, FGF10, ZBED6, NPPC, TMEM79, GHRHR, PGLYRP1, H1-5, CRTAP, CHRDL1, CDC37, RGS4, E2F1, GNAT1, HUS1, MAPK13, DERL2, OR2T12, WFDC1, MEF2C, SIAH2, FGFR4, FSHB, ELL3, ERCC4, DMBX1, CARD9, DAB2, CLOCK, SOX8, KHDRBS1, CNOT10, SEMA6B, SNAI2, TNC, SYNPR, CDK7, RXFP2, WNT7A, NARS2, BSN, KMT2A, SLC12A3, NAE1, WDR24, PARP14, EDN3, GABRA2, GRIN1, HTR3B, PAK1, DMBT1, JUNB, GABRE, SELENOT, HSPB8, LSR, PEX12, TGM2, BNIP3L, SH2D1A, RUNX3, CYP24A1, CAT, LAT, NOTCH4, SRP54, IPO7, CCL25, XCL1, DLC1, LAG3, CCNF, RRAGA, GAS2, SHTN1, DPY19L1, FBXL19, THOC2, DZIP1L, ZC3H12A, OPN1SW, TAF11, WDR45, OR4D11, KIF5C, DSG3, CLRN1, FHL1, CSTB, CYP4F22, CDK14, LSP1, FAIM, ISCU, PACS2, CBX2, CATSPERE, EPAS1, ITGA4, CSF1, CCL20, KCNMA1, PIK3R1, GRIPAP1, PLA2G4C, CYP26A1, CBFA2T2, CETN2, DNAJC3, RIGI, NOTCH2, BCL2, HERC1, POU4F1, FBXO24, EPHA5, RALB, EPHA8, CARS1, IL18R1, IL7, KCNJ18, MADCAM1, DNAJC10, NOTCH3, GEMIN5, PPP3R1, NLRP12, SLC25A46, STMN4, NUDT7, LBR, ATP8A2, BRCC3, EXOSC2, ERBB3, IQSEC3, HOXA11, GPIHBP1, MERTK, SLC16A10, TNFRSF1A, CDK2, TMC1, COMMD1, FBXL20, MASP2, GRM1, STK25, SGCG, SGCE, SLC22A13, SOCS7, RPS16, FASTKD3, FLVCR1, DOCK2, RAB13, RAB3B, TMT1A, GREM1, TUBB8, UBE2N, VCPKMT, CDC123, FYN, NONO, PIK3CB, RBMY1J, PTPRO, KDM4A, EIF2D, ATL1, HLA-DQB2, SPON2, CYP3A4, STK39, XRCC6, SASH1, IGF1R, UBE2B, ZPR1, ZDHHC2, TNFSF13, THADA, KIF3A, NABP2, RBP4, RPL26, NDUFAB1, SOD1, HS3ST2, CLDN1, TLE6, PACSIN3, PHF13, GATA3, RAD9A, MCPH1, SEPTIN11, FSD1, CHRNB2, AMDHD1, UBE2V2, LRRK2, RNF4, CEACAM20, SEH1L, COQ9, MMP1, MIF, KASH5, SYT1, GPT, CBLIF, FHL3, SFXN4, KDM3A, FN1, CDC23, TMSB4X, GPR37L1, TOPORS, DNAAF6, SCN4A, UBE2Q1, CYP4Z1, RBBP4, GPX1, SETX, DEF8, RAB31, BCO2, SMPD3, SNX6, CD74, DHRS7B, IDO2, HRK, CTRC, EGR4, TTC8, SCFD1, ULBP1, CAPN2, NPTX2, CNTRL, ECSCR, HLA-A, CGA, RAB5A, MAP4K4, IER3, NME5, HDAC6, CLNS1A, UBR1, C5, GRIA1, FOXP2, P2RY10, SYT13, CASP2, RGP1, COL27A1, NUP107, LIG4, TSEN2, PCK2, MYOD1, DGKE, ITGB6, ST3GAL4, TAF12, GLI2, MAP3K7, P4HB, WIZ, SLC45A1, PPT1, LRRC55, IFNA10, VEGFA, TM4SF5, FGL2, SLC6A14, ITGB1, BLZF1, CD3G, GPR15LG, CRK, MICOS13, DMPK, BID, CDC42BPB, RPL3L, XBP1, MARCHF1, INTS3, RAB42, LEP, PTPRJ, MEGF8, GHRL, MYH6, IZUMO1R, MUSK, MT-ND3, VDAC2, CYP51A1, CARTPT, TAF7, DAD1, GDF9, PCDHB13, PTHLH, FBN3, PRKCD, CD3E, TFB2M, INO80, RPL14, CACNA1I, CFAP73, CDC42EP4, ODAD1, FXR2, PDX1, MFSD2A, ECHDC3, NGF, PRUNE1, TGFB1, CAPRIN1, EFNA5, FIGNL1, JMY, CUL4A, SOX9, MFHAS1, FYB1, TRPV4, CXCL5, CAB39L, L1CAM, POSTN, CIDEA, TP53, EPHB2, EXOC3, ENG, CCL7, PPME1, CXCL13, CTSH, SLC24A3, DYRK4, PID1, CGAS, JAK2, USP2, CLDN3, ZBTB1, TGFBR1, RNF139, HOXA1, PRIM1, DAB2IP, DCAF8L1, NMUR2, HLA-DPB1, PDZK1, HCN2, HOXA10, TBC1D22B, ERP29, ENOPH1, TRIM46, TNF, QARS1, SHMT1, NCSTN, SPHK2, FIG4, CFP, SLC8A1, PDGFB, LAMP3, NIP7, RASGRP1, SSRP1, H3C10, IFT56, IFNL2, HSPA1A, HK2, CALM3, RAB11FIP2, ESPL1, SIRT3, PACRG, TNNT2, FGF7, LILRB1, RAB40A, RAET1E, USP13, MAP1B, WASHC1, SLC13A3, CDC20, TRAPPC3, GCLC, PPP1R3E, SLC41A1, SHARPIN, DLX4, PIKFYVE, IL4, TNN, CYP19A1, CDC42EP2, CTAGE9, PIK3C3, CRKL, PPP3CC, SGTA, EFNB2, PKIA, PDGFRA, MED21, DNAH1, GSDME, CLASP2, SOX10, H6PD, CAMK1D, HSP90AA1, OR2C1, RBPJ, NUDT16, PARL, KCNE5, CNTFR, PTPRS, EOMES, CUL1, MAML1, CDK15, CYLD, DDX23, WT1, SRA1, PTGS2, TCF21, RILP, CDKL5, DYNC1LI1, CX3CR1, VWA2, NPM1, FGA, ZMPSTE24, PIP4P1, TBCA, PRMT8, SYP, SYT12, NME1, TGIF2LX, GBF1, FOXD4L1, TET1, CD83, CLDN9, SIPA1, ST8SIA4, GALT, PITX2, CAPN3, KCNE3, MDFI, OXTR, TAT, MSH2, NPR2, CCDC57, CPNE6, DOC2A, CTNNB1, FOXE1, FCRL3, ERMN, PPARD, SNRPB, SLC9C2, S100A7, LILRB4, RINL, RTP2, MTDH, B3GNT5, HEXA, UBE3A, RECQL4, GNB3, PILRB, SOD2, CTBS, NALF1, IL12B, CILK1, FAM53B, CCR7, HMGA2, DCC, GSTZ1, CPEB3, TNFRSF11B, HPS5, PSG9, TRIM36, LAPTM4B, PRKAR1A, MGST2, TSSK6, HOOK3, PCK1, HUWE1, KARS1, SRGN, MMRN2, ROR2, DEFA3, KDM5D, CASTOR1, CD160, LIPG, TH, GUCA1A, VCP, LATS1, CXADR, GABRA5, ITPR1, HDAC5, EIF4A3, GLUL, FOXI3, SNX1, CNR2, RGS7, PINK1, VIP, DHX36, CRISP1, KBTBD8, TBC1D10C, PPIL2, ORAI1, S100A14, HYDIN, CD2, FLRT1, FADS3, CTAGE8, RIMS2, KREMEN2, OCIAD1, OR2L8, S1PR1, PF4, YBX3, PCBP1, PCSK9, IL10, SLIT3, ETAA1, SHH, IGFBP5, INPP5B, JSRP1, GPR55, PDCD7, NIT2, MPC2, SPAG6, PPM1E, THOC1, POLN, EXT1, SPOCK3, DNAJB2, PRDX4, OR3A3, NANOS1, CDK4, CEP250, PDCD10, NUDT15, TBC1D20, FCGR1A, ROCK2, IFT52, HFE, AVPR1A, IQGAP3, VASP, INCENP, NCBP3, MACROH2A2, MLYCD, GRIN2B, SBDS, RPE65, YWHAH, HLA-DRA, TP63, DPP9, SLC4A10, INSYN1, DDX17, MINK1, CAMKV, FKBP1B, YTHDF2, OR14L1, CUL3, PLSCR1, PLAAT3, PGP, BMPR1A, DVL2, CASP9, PIM2, CLEC1B, TSG101, CDH1, LGALS9, RPUSD4, TMEM9, CRB1, DCAF5, SDHAF4, SAXO2, SPC24, STIM1, KIF11, USP16, DNM1L, GAS1, FGF12, CYTH4, NEFH, GAL, TLN1, SGPL1, GPM6A, GOLGA4, SLC16A5, SUMF1, CPQ, ERH, NF1, EGR2, ELFN2, DBNL, RARA, PKD1, NFKBIL1, PARN, PIAS1, SLAMF1, TPCN2, NUDC, HPCA, MAT1A, HIF1A, PYCARD, CEBPA, TICAM2, PBXIP1, TMED9, PIP4K2A, SERPINC1, CCDC61, KDM1A, LZTS1, CLU, PYGL, OCRL, PRELID1, FLNA, CLIP3, PHB1, SUDS3, SNW1, RAN, DNA2, POU4F2, MYL11, IPMK, PELO, NOP58, DDX39A, VMA21, TRIM28, GPBAR1, LBP, HTR2A, EIF2B3, EHD4, HOOK2, MAPK12, IDO1, RNF166, CFAP69, F11R, ASAH2, WNT6, DNAI4, IL13RA2, PLAA, EML2, TGFB2, VAMP2, SLC5A8, UGT8, KCNA7, RBM47, ITGA8, SYT11, SYCE3, RANGRF, PTAFR, CCL19, OAS3, DOCK8, ITCH, FOXL2, RCHY1, KANK2, PTP4A1, RAD52, CFL2, SLC5A5, RNF212, TRIM40, MDM2, ELOVL3, GIT2, NECTIN3, FLOT1, CX3CL1, NDUFB6, ERI2, UNC13B, CACNB4, MTMR7, DLG1, RAD51AP1, CARD16, PRSS3, GSK3A, HSF1, CPO, SERP1, DNAH5, IGHMBP2, CREB1, OGFOD2, NRDE2, TBX1, PTPRN, ELP5, IFT80, LGALS3, PIM3, TSC1, NKX2-5, CCL23, ZMAT2, CIRBP, SMC5, POM121C, GADD45G, MBTPS1, CHI3L1, KCNJ8, CCL1, PIK3R3, TRAF7, FOXA1, MMP9, DPYSL5, RELA, KAT5, CBX1, LPIN3, KLRC1, BGN, NEK3, CEP76, RAB27B, ECSIT, TXNRD2, SEMA4G, DNAL1

Column: peerj-13-20467-s006.xlsx-c5_go_v2023_2_Hs_symbols-Unnamed_202
Genes (830): CPNE9, CCDC6, PINK1, KIF3B, GPER1, NUCLEOLIN, PGAP1, CD86, MAP4K4, SLC45A2, MMD, WDTC1, SFRP1, BOK, LILRA2, EML3, UBQLN4, SCYL1, PLAUR, CDK15, PIK3CB, TTC12, PLAC8, RPGRIP1, SORL1, SYT10, RAC3, HLA-DRB1, MAGT1, EFNB3, TAB1, TRAPPC4, KIF11, CHRNB2, RPL23A, NUDC, MBTPS1, HS3ST3A1, TMED2, OR4D2, NEFM, FAP, MAP6D1, PDGFRB, NT5C3B, HYLS1, ISG15, HLA-DPB1, FOXA1, THBS1, RGS20, GAS6, CTNNBIP1, NOP9, GPSM1, CNOT1, KCNE4, PICK1, MTNR1B, POU4F3, DNTT, TMEM50A, ITGB1BP1, MTPN, CATSPERG, IGF1R, IGF2BP1, TNFSF11, LAPTM5, WASL, FIS1, DHX9, CX3CR1, DNM1, VEGFB, CEP55, BMPR1B, MICA, MTOR, CNTF, MIP, SOD2, CRLF2, TBC1D24, RRP8, SYNJ1, PCDHB14, PDZD7, RAN, NLRP2B, RPS27L, CCL11, MNAT1, PLA2G3, ASPNAT, CDKN1B, FGF13, OCIAD2, DAB2IP, NETO1, ING4, VGLL4, INS, TNFRSF11B, SHMT2, RHOB, FARP1, RYR1, PLVAP, USP22, WNT7B, KLRC2, SLC5A6, FRAS1, KEAP1, STAP1, EEF1AKMT1, STXBP1, HOXA13, LEMD2, NR4A2, PPP1R3G, NUF2, NUBP1, IFT70A, RP2, GREM2, TOM1, DRD1, GNAT2, SLC12A4, TNF, SLC39A2, RALBP1, CXCL8, CRKL, SYNRG, DCAF8L2, ROCK1, LOC102724428, HMGCS2, AXL, JUND, PIP4K2A, CBY1, SCIN, MET, GRIA2, YTHDF3, LDLR, TARBP2, THOC3, UBASH3B, ICAM5, EPB41, FEN1, STK26, HMGN1, SOST, GLYATL2, FGR, KLF4, CANX, TP53, OSBP, MIMS2, SHPRH, LAMTOR5, SIRT6, SGCZ, FAM47E, CLRN1, SPAG9, GHRL, RAG1, PAEP, SCN5A, NUDT8, ZC3H12D, SEPTIN2, MAPK14, CISD1, DGKQ, CEBPB, PDE10A, TYRO3, GTPBP1, EXOSC3, HSPA1B, FRRS1, EFEMP1, HK3, CCR8, EVI5, GCFC2, YTHDF2, USP19, FSTL1, TGS1, LCAT, SOX4, EDNRA, LPGAT1, EIF2S1, PLA2G6, CRLF1, PACSIN1, HOXA10, PREX1, GSG1L, TEK, PLCG2, LCP2, FGF9, OR2M2, MAML2, S100A8, RAD9B, TPM1, METTL8, DOC2A, BRD4, RBMY1B, KDR, SRC, PPT1, MTMR8, KCNJ8, CFAP74, CD40, RAB11FIP3, IL18, TRPV5, OR1A1, BLK, CDC26, CDH5, CYP1A1, FXYD1, FADS6, SIGLEC1, CEP83, GCH1, NRARP, RAB3A, OR2T2, GPT2, YPEL5, ESRRB, CCL26, CHRD, CRMP1, EIF4E, PRICKLE1, GAB1, HTR7, TBX15, USP7, CUL3, MEF2D, PCBP2, PEX13, CAPRIN2, CHP2, NUP133, EXTL2, CDK5R2, TTBK2, HAND2, HRC, KCNQ1, H1-6, PIP4K2B, KIF14, IGF2, STEAP2, CDC45, CCL8, FCGR2B, SLC6A15, CYP4F3, LRP11, DDX20, CCL2, MST1, TLCD3B, HNRNPC, PGLYRP2, GATA4, FLRT2, SDHB, EIF4G1, CDC25A, SOX10, TESC, HUS1B, CDH4, DLEC1, MAPK1, LDLRAP1, IVD, CETN3, ESPL1, CABIN1, UNC13C, DOT1L, CAMK2A, LGALS9, GAS2L1, MLYCD, TREM2, SYT15, LATS2, SETD5, SLC16A6, SIRT5, LZTS3, GUCA1B, HCN3, EVX1, NHERF1, PTPN11, FEM1A, RAB33B, GRID2, DYRK3, E2F3, RYK, BICD1, DERL3, IRS2, PANO1, SIPA1, IL1A, GALR2, NF2, MACF1, PLCG1, CDC34, DGKG, HOXA11, SMC6, SLC43A2, CD4, FOXD4L3, ZAN, CYCS, FBXO25, TAF11L10, TRAT1, PPP1R15B, CXADR, GRM6, ATL2, GAS2, NDNF, GAL, RPS17, ELN, EVC, LIMK1, RELA, GRIA1, TRIM27, RPS6KB1, DPY19L2, UBE2Q2, P2RY8, RRAGB, CHAMP1, CYP26B1, HTRA1, NEK4, DLG3, RPS6KA2, KIF6, NRXN1, MYO3A, KAT5, SLC14A1, CASP8, PYHIN1, CXCL6, TMIGD1, KCNAB1, PDPK1, IFNL3, DMAP1, IPPK, ATP8B1, DAB2, CT55, NME2, CARD16, RPGR, ULBP2, SCARB1, TNFRSF8, EZR, DCN, EP300, PRKCB, PDIA3, C5AR1, TRAF6, EDNRB, KCNK1, MAP2, VIRMA, PPP3R1, CCL21, CLN3, PHIP, CLEC6A, SIRT1, FZD10, PGS1, CYP27A1, FNBP1L, RECQL5, CSF1R, EIF2B4, SRCAP, INPP5F, EGR2, MYH7, NDUFA13, SLC16A11, VAMP3, ZNF212, TBC1D12, CBLN1, NDUFB7, CCDC69, NPR1, IFI16, HSPA1A, GABRA6, MDGA1, DNAJA1, SCG2, CD19, BCS1L, COL2A1, KATNB1, DNAJB2, CLEC10A, DENND1A, SLITRK5, MTA2, SNRPB2, FSHR, GSK3B, RAB7A, CFAP73, RNF212B, OGFOD3, EBP, GRIN2A, IL6, CD200, LILRB4, NDEL1, CAV1, CREB1, GATA1, SYCP1, CLRN2, RYR2, RTP3, CORO1A, INSYN2A, PDE3A, DACH1, STIM2, WIPF3, REST, PTPRN2, VTI1A, PIAS2, PDZK1, DPP4, TLR2, CYP4F11, CTSS, CRTAP, SLC6A4, TUBG1, HDAC6, SPC25, HTR3C, BDH2, CHRDL2, SRI, S100A7, TIRAP, GPR65, OPRD1, CCL3, STX3, LTB, TET3, CRTC3, EPN3, PRKCG, DOCK3, DDX21, PIK3CA, MEN1, TWIST1, IFNA13, CLIC4, OSR1, RAD54B, CCDC136, MED27, FGF8, SPART, NKX2-6, NAGPA, ERI3, SEMA5A, WNT9B, GHSR, BTBD9, CDK9, IL12RB1, MAP4K5, CLEC4G, MARCHF3, SYT12, CEACAM21, WDR45B, KCNJ2, GIGYF2, DAPK1, PAIP1, FGB, FADD, GMIP, RGS2, MYL2, CCNG1, NUPR2, UBR2, FOXP3, FASTKD5, MED1, FHOD3, DNAAF8, DHRS7B, DNHD1, CFTR, DNAH6, TGFB2, DNAJA3, TTN, CACNA1S, FAM53C, PARK7, FYB2, NANOS2, CDC42BPG, CITED2, GPR39, RAB40AL, NALF2, CDC123, SOCS1, SERPIND1, AMDHD2, VAMP2, SLAMF6, MMP10, CNTNAP1, GPR68, CHRND, PYGM, PXDNL, CLSPN, RAB43, ECE1, RNF157, CLCN4, PKD2, LATS1, ZBTB7A, TRPV4, FBXL2, TNFSF18, TBCB, SYT13, TRIM58, ST8SIA5, MELTF, CDK16, FKRP, WDR45, BCL2A1, FLRT3, FOXM1, CTBP2, PPP1CC, RARA, PIK3CG, PPT2, WASHC1, POMZP3, NDUFAF1, SHH, ELOVL4, NDP, CNOT11, LTK, YBX3, TAF13, CYLD, STAT5A, XRCC6, KAT2A, MPDZ, CPS1, RBM8A, GRIPAP1, CDK6, JAGN1, HEXB, HSPA2, SUCLA2, RASGRP2, NOTCH4, SPI1, HSPBP1, TGIF2LY, CX3CL1, CLOCK, MEF2C, B3GNT6, ROR1, KCNMB1, COL11A1, DHX58, PBK, MAPK4, ENPP1, MICU1, DNAJC3, STMND1, IAPP, RNASEK, LGALS3, RAC2, GABRA3, VAV3, OASL, RUNX1, SREBF1, KCNA1, SERPINF1, PTK2, METAP1, PFDN5, FGF16, NFKBIZ, PROM2, HLA-DRA, CYP7A1, TXN, PARP1, ETAA1, ZMPSTE24, FGA, CRYAB, PARP9, TMIE, MGAT4D, EDN1, ITGB7, PTP4A2, HCRT, TOR1A, SEMA6C, PRTN3, WNT7A, DROSHA, DSG4, DDX39B, PIP4P2, KCNG1, PTH, SNX10, SMAD2, INTS4, SFXN5, RBBP7, GJD4, TECR, NPM1, PDE4B, SPAG6, SLC66A1, OPN3, IKBKB, KIT, NOD2, CD247, GRHL2, PPIA, PRMT9, DVL3, VDAC3, CRHBP, CDC42EP3, HSPA8, SMPD4, SLC27A1, GPLD1, TDO2, RPL27, KRAS, RAB14, TMEM14B, GLI3, SERP1, SMN1, PLN, CAPN3, PTPRU, FOXB1, SLITRK6, EPO, LILRB2, TACSTD2, H3C11, NME6, MT-ND4, FOXL2, TJP1, KIF18A, IFT81, IL12A, MECP2, PRKACG, KALRN, PSRC1, CTAGE9, FGFRL1, CARS2, CDC14B, SCIMP, NLE1, ST3GAL6, SCNN1A, PKIG, CDKN1A, DBH, UCN3, ITGA3, RIOK3, ZMAT5, ODAD2, PPP1R10, HSPH1, YES1, CLEC4D, TTK, GDNF, PPIL3, CASQ2, NKX3-1, TBC1D21, EME1, DLG5, IFT57, EHF, VDAC2, RBPMS2, RAET1G, CXCL17, IFNA2, ELP6, LRP5, KANK1, CXCL1, CBX2, OR4A15, ITGAV, EFNB1, RAD51B, EPHB1, CDC14C, UCP1, CAD, EGR3, TRDN, IRF6, DOCK4, FOXJ1, POLQ, STAT1, HPS6, SLC45A3, HLA-DQA1, QKI, HIP1, NUMA1, MAT2A, PIN1, DEAF1, HERC2, HLA-B, TIGIT, CTNS, NEFL, CARD9, RNF167, SAMD4A, PRIM2, BMP2K, GNE, PRLR, IK, IL7R, MAOB, EZH2, KCNIP2, TIFAB, GPHRA, ASAH2B, TSEN34
